Source: Rummagene, which extracts columns of genes from supplementary tables. Genes are given as human symbols even where the study used another organism, and not in the table's order.

Genes (8): ACE, ACE2, AGT, AGTR1, FFAR2, FFAR3, HCAR2, MAS1
Column: nutrients-16-04076.nxml-Table_1-Gene

Paper: PMC11643537
